Paper: PMC11985033
Source: Rummagene, which extracts columns of genes from supplementary tables. Genes are given as human symbols even where the study used another organism, and not in the table's order.

Column: BLOODA_ADV-2024-014639-mmc1.docx-0-Gene
Genes (7): ANKRD26 ETV6 GP1BB NOD2 TUBB1 UNC13D VWF

Column: BLOODA_ADV-2024-014639-mmc1.docx-1-Gene
Genes (16): ANKRD26 CASP10 ITGA2B MECOM NFKB2 NLRP12 NOD2 PARN PIK3CD PLCG2 RUNX1 SLFN14 STAT3 STXBP2 TINF2 TUBB1

Column: BLOODA_ADV-2024-014639-mmc1.docx-2-Gene_symbol_HGNC
Genes (65): ABCG5 ABCG8 ACTN1 ANKRD26 ANO6 AP3B1 AP3D1 ARPC1B BLOC1S3 BLOC1S6 CHST14 COL1A1 COL3A1 COL5A1 COL5A2 CYCS DIAPH1 DTNBP1 ETV6 FERMT3 FLI1 FLNA FYB1 GATA1 GFI1B GNE GP1BA GP1BB GP6 GP9 HOXA11 HPS1 HPS3 HPS4 HPS5 HPS6 ITGA2B ITGB3 KDSR LYST MECOM MPIG6B MPL MYH9 NBEA NBEAL2 ORAI1 P2RY12 PLA2G4A PLAU PTPN11 RASGRP2 RBM8A RUNX1 SLFN14 STIM1 STXBP2 TBXA2R TBXAS1 THPO TPM4 TUBB1 VIPAS39 VPS33B WAS

Column: BLOODA_ADV-2024-014639-mmc1.docx-3-Gene_symbol_HGNC
Genes (149): ACD ACP5 ADA ADA2 ADAM17 ADAR AICDA AIRE AP3B1 ARPC1B ATM B2M BCL10 BLM BLNK BLOC1S6 BTK CARD11 CARD14 CARD9 CASP10 CASP8 CD19 CD247 CD27 CD3D CD3E CD3G CD40 CD40LG CD81 CEBPE CFD CHD7 CIITA CORO1A CR2 CTLA4 CTPS1 DCLRE1C DKC1 DNMT3B DOCK2 DOCK8 FADD FAS FASLG FOXN1 FOXP3 G6PC3 GATA2 GFI1 HAX1 ICOS IFNGR1 IFNGR2 IKBKB IKBKG IKZF1 IL10 IL10RA IL10RB IL12B IL12RB1 IL17RA IL17RC IL1RN IL21R IL2RA IL2RG IL36RN IL7R IRF7 IRF8 ISG15 ITCH ITGB2 ITK JAGN1 LCK LIG4 LPIN2 LRBA LYST MAGT1 MALT1 MAP3K14 MCM4 MEFV MOGS MTHFD1 MYD88 NBN NCOR2 NFAT5 NFKB1 NFKB2 NFKBIA NHEJ1 NHP2 NLRC4 NLRP12 NLRP3 NOD2 PARN PGM3 PIK3CD PIK3R1 PLCG2 PNP PRF1 PRKCD PRKDC PSMB8 PSTPIP1 PTPRC RAB27A RAC2 RAG1 RAG2 RORC RTEL1 SERPING1 SH2D1A SLC29A3 STAT1 STAT2 STAT3 STAT5B STIM1 STK4 STX11 STXBP2 TAP1 TAP2 TCN2 TICAM1 TLR3 TNFAIP3 TNFRSF1A TRAF3IP2 TTC7A TYK2 UNC13D UNG WAS WIPF1 XIAP ZAP70
